Source: Rummagene, which extracts columns of genes from supplementary tables. Genes are given as human symbols even where the study used another organism, and not in the table's order.

Genes (152): EPX, STK25, UCP2, NDUFA12, TXNRD2, RAC1, PRDX2, GPX6, GPX1, PXDN, CP, SOD2, MAP2K1, EGFR, HMOX2, PRKCA, GSTT2, GSS, CYP1A1, GSTM5, GLRX, NOX3, PLA2G4A, CASP6, GRB2, CDKN1A, JAK2, GSTO1, MSRA, SNCA, RIPK1, MGST3, CCL5, GSTM2, CYBA, GLRX3, NOX5, IDH1, OXR1, ARNT, RAC2, SELENOP, PTK2B, FMO2, PRDX5, GSTM3, SLC23A2, JUN, MT2A, NDUFS1, FOS, PRDX3, CRISP2, AOX1, TLR4, TPO, PTGS2, BCL2L1, TXNRD1, HMOX1, EPHX1, ATOX1, NDUFS2, BCL2, SOD1, GPX4, OGG1, GLRX5, AKR7A2, GSTM4, GSTZ1, NDUFS4, NDUFS3, AKR1A1, GLRX2, ERCC1, GSTO2, NOS1, FOSL1, PTGS1, GSTK1, PSEN1, GSR, PLCG1, CHUK, SRXN1, MGST1, GSTT1, CYP1A2, STAT1, GPX7, ABCC1, MPO, TXN, AGT, GPX2, MAPK14, GSTCD, PRKN, NOX4, PRDX6, INSR, NDUFA6, CDK1, AATF, MGST2, AGTR1, NOS3, CYGB, GSTM1, NQO1, EP300, DHRS2, AKR7A3, PYCR1, NDUFA13, NFKB1, DHCR24, EPHX2, ALOX12, PNKP, CAT, PSMB5, PLCB1, NOS2, DUSP1, TP53, SOD3, NOXO1, TXNIP, GCLC, PRDX1, NFE2L2, GPX8, NCF2, KEAP1, HP, RELA, COL1A1, NQO2, GPX5, SCARA3, GSTP1, NDUFS8, GCLM, TGFBR2, PARK7, TXN2, NAPRT, LPO, PPP2CB, GPX3
Column: pone.0040175.s005.xls-P_values_for_pathways_and_genes-Table_S3_Interaction_P-values_by_lung_function_decline_parameter_and_exposure_for; pone.0040175.s011.xls-Est_FEV1FVCdecl_intPM10-Unnamed_1; pone.0040175.s011.xls-Est_FEV1FVCdecl_intPY-Unnamed_1; pone.0040175.s011.xls-Est_FEV1decl_intPM10-Unnamed_1; pone.0040175.s011.xls-Est_FEV1decl_intPY-Unnamed_1; and 6 more
Caption: **Table S3**  Interaction P-values by lung function decline parameter and exposure for a) all tested pathways and b) genes.(XLS)  Click here for additional data file

Genes (11): NFKB1, PLCG1, BCL2L1, CASP6, BCL2, CDK1, PRKCA, TP53, RELA, MAP2K1, CHUK
Column: pone.0040175.s003.xls-Tabelle1-Apoptosis_Signaling; pone.0040175.s003.xls-Tab1_reordered-Apoptosis_Signaling
Caption: on their function. Details on gene size, SNP-coverage and pathway mapping are given in **Table S1**  Characteristics of selected oxidative-stress related genes and mapping to candidate pathways.(XLS)  Click here for additional data file

Genes (22): GPX5, MGST2, MGST3, GPX7, GPX8, CYP1A1, GPX3, CYP1A2, DHRS2, GSTZ1, GPX6, GSTK1, PTGS2, GSTT1, GPX4, ALOX12, GPX2, EPHX2, PTGS1, GPX1, PLA2G4A, PRDX6
Column: pone.0040175.s003.xls-Tabelle1-Arachidonic_Acid_Metabolism; pone.0040175.s003.xls-Tab1_reordered-Arachidonic_Acid_Metabolism

Genes (27): MGST1, MGST2, CYP1A1, NFE2L2, ARNT, RELA, GSTM3, GSTO2, GSTM5, GSTT2, CYP1A2, GSTP1, JUN, EP300, CDKN1A, GSTM2, GSTO1, GSTM1, GSTT1, GSTM4, TP53, MGST3, GSTK1, NQO1, FOS, NFKB1, NQO2
Column: pone.0040175.s003.xls-Tabelle1-Aryl_Hydrocarbon_Receptor_Signaling; pone.0040175.s003.xls-Tab1_reordered-Aryl_Hydrocarbon_Receptor_Signaling

Genes (20): GSTM2, GSTO2, GSTM3, GSTK1, MGST1, AKR1A1, GSTO1, CYP1A2, EPHX1, GSTP1, DHRS2, MGST2, CYP1A1, GSTM4, GSTZ1, MGST3, GSTT1, GSTM5, GSTM1, GSTT2
Column: pone.0040175.s003.xls-Tabelle1-Metabolism_of_Xenobiotics_by_Cytochrome_P450; pone.0040175.s003.xls-Tab1_reordered-Metabolism_of_Xenobiotics_by_Cytochrome_P450

Genes (9): PRKCA, NOX3, NFKB1, NOX4, MAP2K1, PLCB1, RELA, NCF2, RAC1
Column: pone.0040175.s003.xls-Tabelle1-fMLP_Signaling_in_Neutrophils; pone.0040175.s003.xls-Tab1_reordered-fMLP_Signaling_in_Neutrophils

Genes (30): GSR, GSTM3, GLRX, GSTP1, PRDX6, GSTM5, MGST2, GPX6, GPX5, GPX2, GCLM, MGST3, GSTZ1, GPX3, GPX1, GSTM4, GCLC, GSTO1, GSS, GSTM2, MGST1, GSTO2, GSTM1, GSTT1, GSTT2, IDH1, GSTK1, GPX8, GPX4, GPX7
Column: pone.0040175.s003.xls-Tabelle1-Glutathione_Metabolism; pone.0040175.s003.xls-Tab1_reordered-Glutathione_Metabolism

Genes (10): FOS, JAK2, COL1A1, MAP2K1, MAPK14, GRB2, RELA, NFKB1, CHUK, JUN
Column: pone.0040175.s003.xls-Tabelle1-IL-6_Signaling; pone.0040175.s003.xls-Tab1_reordered-IL-6_Signaling

Genes (9): MPO, CAT, LPO, PRDX6, PRDX5, TPO, EPX, PRDX1, PRDX2
Column: pone.0040175.s003.xls-Tabelle1-Methane_Metabolism; pone.0040175.s003.xls-Tab1_reordered-Methane_Metabolism

Genes (23): NDUFS3, PRDX3, PARK7, PRDX5, GPX4, NDUFS2, NDUFS1, NDUFS8, PRKN, NDUFA13, UCP2, CAT, TXNRD2, TXN2, NDUFA6, SNCA, NDUFS4, NDUFA12, GLRX2, PSEN1, GPX7, SOD2, GSR
Column: pone.0040175.s003.xls-Tabelle1-Mitochondrial_Dysfunction; pone.0040175.s003.xls-Tab1_reordered-Mitochondrial_Dysfunction

Genes (11): EGFR, RIPK1, TLR4, TGFBR2, CHUK, EP300, NFKB1, RELA, RAC1, RAC2, INSR
Column: pone.0040175.s003.xls-Tabelle1-NF-κB_Signaling; pone.0040175.s003.xls-Tab1_reordered-NF-κB_Signaling

Genes (20): CYBA, NOS2, NCF2, MPO, RAC2, RAC1, TLR4, PPP2CB, RELA, PLCG1, PRKCA, JUN, CAT, MAPK14, MAP2K1, STAT1, CHUK, JAK2, NFKB1, FOS
Column: pone.0040175.s003.xls-Tabelle1-Production_of_Nitric_Oxide_and_Reactive_Oxygen_Species_in_Macrophages; pone.0040175.s003.xls-Tab1_reordered-Production_of_Nitric_Oxide_and_Reactive_Oxygen_Species_in_Macrophages

Genes (43): SOD1, MGST2, JUN, GSTM5, MGST1, TXN, NFE2L2, MGST3, GSTP1, AOX1, GSTK1, NQO1, GSTM2, KEAP1, PRDX1, FOS, MAPK14, GSTO1, GSTM1, FOSL1, MAP2K1, GSTT1, SOD3, SOD2, NQO2, GSTO2, GCLM, AKR7A3, GCLC, GPX2, GSTM3, GSTM4, PRKCA, EP300, TXNRD1, HMOX1, AKR1A1, GSTT2, AKR7A2, GSR, CAT, EPHX1, ABCC1
Column: pone.0040175.s003.xls-Tabelle1-NRF2-mediated_Oxidative_Stress_Response; pone.0040175.s003.xls-Tab1_reordered-NRF2-mediated_Oxidative_Stress_Response

Genes (8): NDUFA6, NDUFA13, NDUFS8, NDUFS2, NDUFS4, NDUFS1, NDUFA12, NDUFS3
Column: pone.0040175.s003.xls-Tabelle1-Oxidative_Phosphorylation; pone.0040175.s003.xls-Tab1_reordered-Oxidative_Phosphorylation

Genes (34): GCLC, GSTM2, MGST1, NFE2L2, NQO2, MGST2, GSTM4, NQO1, GSTO2, CAT, GSTT2, GSTM5, MAP2K1, PRKCA, HMOX1, MGST3, GSTM1, MAPK14, KEAP1, GSTK1, GSTP1, ARNT, SOD3, FMO2, GSTM3, GSTO1, NFKB1, NOS2, CYP1A1, PPP2CB, RELA, GSTT1, CYP1A2, EP300
Column: pone.0040175.s003.xls-Tabelle1-Xenobiotic_Metabolism_Signaling; pone.0040175.s003.xls-Tab1_reordered-Xenobiotic_Metabolism_Signaling

Genes (7): GRB2, PRKCA, GPX2, GSTM5, RIPK1, FOS, PRDX2
Column: pone.0040175.s003.xls-Tabelle2-GPX2

Genes (11): PRKN, PLCB1, RAC1, JUN, PRDX5, FOS, PLCG1, NDUFS8, TGFBR2, GSTM5, CYP1A1
Column: pone.0040175.s003.xls-Tabelle2-GSTM5

Genes (11): AKR1A1, RELA, BCL2L1, PRDX6, RAC1, MAPK14, NDUFA6, PTGS2, SNCA, JUN, SOD3
Column: pone.0040175.s003.xls-Tabelle2-GCLC

Genes (10): GLRX2, MGST3, CHUK, GCLC, MAPK14, JAK2, BCL2, GSTO2, NDUFS4, MPO
Column: pone.0040175.s003.xls-Tabelle2-IDH1

Genes (10): EP300, RAC1, NDUFS1, PRDX6, TLR4, CHUK, NDUFS4, CAT, GSTO2, RELA
Column: pone.0040175.s003.xls-Tabelle2-GSTO2

Genes (11): EP300, LPO, TLR4, GSTO2, RELA, NFKB1, NDUFA12, CDKN1A, PTGS1, JAK2, CYP1A2
Column: pone.0040175.s003.xls-Tabelle2-GPX6

Genes (11): ABCC1, PRDX1, GSTP1, NFKB1, EP300, NDUFA13, RELA, MAP2K1, CAT, GPX1, NOS2
Column: pone.0040175.s003.xls-Tabelle2-GSTT1

Genes (11): MAP2K1, GSTT1, CASP6, RAC2, TPO, HMOX1, GSTM3, NCF2, NDUFS2, CYP1A2, EGFR
Column: pone.0040175.s003.xls-Tabelle2-GLRX

Genes (11): NFKB1, PRKCA, NDUFS3, TXNRD1, EPHX2, GSTM1, EPX, NOX3, COL1A1, TP53, MGST2
Column: pone.0040175.s003.xls-Tabelle2-GSTM1

Genes (10): CDK1, NOS2, PLCG1, INSR, NFKB1, NOX4, GSTM1, GPX4, GSTK1, GPX7
Column: pone.0040175.s003.xls-Tabelle2-GSTK1

Genes (7): NFKB1, GSTT1, UCP2, GPX6, PRKCA, RAC2, FOS
Column: pone.0040175.s003.xls-Tabelle2-GSTM4

Genes (7): PRDX3, PRKCA, GSTM4, MGST2, CYBA, GSTK1, GSTT1
Column: pone.0040175.s003.xls-Tabelle2-GPX7

Genes (7): GSTM4, GPX5, STAT1, ARNT, FOS, GSTM1, TXNRD2
Column: pone.0040175.s003.xls-Tabelle2-GSTO1

Genes (6): MAPK14, GSTK1, GSTT1, GSTO1, MGST1, PRDX5
Column: pone.0040175.s003.xls-Tabelle2-GPX8

Genes (6): NQO1, JUN, ALOX12, EPHX1, MAPK14, NDUFS8
Column: pone.0040175.s003.xls-Tabelle2-GPX3

Genes (7): GSTZ1, GSTM4, GSTK1, ARNT, PPP2CB, NDUFA6, MGST3
Column: pone.0040175.s003.xls-Tabelle2-MGST3

Genes (7): PLA2G4A, CHUK, TP53, PARK7, GSTM4, GSTT2, CAT
Column: pone.0040175.s003.xls-Tabelle2-PRDX6

Genes (7): CAT, GSTO1, PPP2CB, CYP1A2, AKR7A2, GPX4, GSTZ1
Column: pone.0040175.s003.xls-Tabelle2-GPX1

Genes (7): TXN2, GSTP1, CAT, DHRS2, EPHX1, GPX7, MPO
Column: pone.0040175.s003.xls-Tabelle2-GSTP1

Genes (7): GSTO1, MAP2K1, DHRS2, AKR7A3, GSTM3, NDUFS1, GSTM2
Column: pone.0040175.s003.xls-Tabelle2-GSTM3

Genes (6): NCF2, GSTO1, NQO2, GPX8, NQO1, GSR
Column: pone.0040175.s003.xls-Tabelle2-GPX4

Genes (5): MGST3, NQO1, GPX3, SOD2, MGST2
Column: pone.0040175.s003.xls-Tabelle2-MGST2

Paper: PMC3391223
